Paper: PMC5301378
Gene lists read by software from the paper's tables and supplementary files (Rummagene). Names were converted to human gene symbols, whatever the organism studied; row order is not kept.

Column: 12863_2016_467_MOESM3_ESM.xls-Common_genes-Additional_file_3_Table_S3_Common_genes_obtained_from_both_xp-ehh_and_xp-clr_statistics
Genes (88): ACVRL1 ADAM2 ATG101 ATP8A1 BAALC C1QL4 CAND1 CARM1 CCDC170 CCER1 CENPF CHIC2 CITED4 CNGA1 CNTN1 COL9A2 COQ6 CRPPA CXCL13 DCAF6 DDX6 DNAJC22 DOCK2 DPYD EPHA5 EVC EVC2 FAIM FAM161B FANCA FAU FGF18 GDA GPR161 GRIP1 GRXCR1 GSX2 HDAC7 HELB INSYN2B IRAK3 ISM2 IYD KCNIP1 KCNQ4 MAP3K5 MB MRPL1 MTHFD1L NIPAL1 NPM1 NR4A1 NUDT3 NXPH2 PANK3 PDGFRA PIK3CB PLCD1 PPP1R14C PRKN RAET1G RANBP17 ROCK1 RPL37A RPS26 RTKN2 SCML4 SLC48A1 SLIT3 SMARCAL1 SMIM23 SORCS1 SPIRE2 SPTLC2 SYNE1 TAMALIN TCF25 THOC1 TM4SF4 TOX2 TROAP TTC39C USP14 VEGFC VILL ZCWPW2 ZMPSTE24 ZNF410

Column: 12863_2016_467_MOESM6_ESM.docx-0-Candidate_genes
Genes (25): APOL6 ATP8A1 CAPZB COL9A2 MAP2K3 MAP3K5 MAP4K4 MAPKAPK2 MB MRAS NFATC2 OR10A4 OR2D2 OR2D3 PDGFRA PIK3CB PKM PLA2G2A PLCD1 PLCD3 PRKG1 PRKN ROCK1 WWP1 ZNF410

Column: 12863_2016_467_MOESM1_ESM.xls-sanga_zebu_xpehh_gene_summary-Additional_file_1_Table_S1_A_summary_of_genes_from_Sanga_vs_Zebu_B_Indicus_xp-ehh_test_statistics_comparison
Genes (132): ADAM2 ADCY10 AGFG1 APOL6 ASNS ATP8A1 BAALC BTRC C3 CA10 CABS1 CAND1 CASR CCDC170 CCDC93 CCER1 CD86 CENPF CHD7 CHIC2 CNGA1 CNTN1 CORIN CRPPA CSMD3 CXCL13 DCAF6 DDX6 DENND1A DNAJC22 DOCK2 DOK6 DPH6 DSCAM E2F7 ECHDC3 EPHA5 EPHB1 ESR1 ESYT3 EVC EVC2 FAIM2 FGF18 FOXO3 FRMD3 FUT9 GDA GLRX3 GOLPH3 GRAMD2A GRIN2B GRIP1 GRXCR1 GSX2 HECW1 IFT57 IL20RB ITPR2 IYD JPH2 KCNIP1 KCNK2 KCNK6 KCNMA1 KCNMB1 LCP2 LSM3 MAP2K3 MAP3K5 MAP4K4 MAPKAPK2 MB MITF MRPL1 MTHFD1L MYB MYO7A NAF1 NFATC2 NFXL1 NRXN3 NT5DC1 NXPH2 OR10A4 PANK3 PBX1 PCOLCE2 PDGFRA PIK3CB PLEKHG1 PLEKHM1 POC1B PPM1L PPP1R14C PREP PRKN PRSS38 RAET1G RANBP17 RAPGEF4 RASGEF1C RPL37A RPS26 RTKN2 RYBP SCML4 SFT2D2 SLC37A2 SLC39A11 SLC6A6 SLIT3 SMARCAL1 SMIM23 SORCS1 SPTLC2 SULT1C4 SYNE1 TANC1 TM4SF4 TMEM106B TOM1L1 TOX2 TTC3 TTC39C TTLL4 VEGFC VIT WWOX ZCWPW2 ZFYVE28 ZNF365

Column: 12863_2016_467_MOESM2_ESM.xls-sanga_zebu_XP-CLR_gene_summary-Additional_file_2_Table_S2_A_summary_of_genes_from_Sanga_vs_Zebu_B_Indicus_xp-clr_test_statistics_comparison
Genes (107): ABHD17B ACVRL1 ADAM2 ALPK2 ATG101 ATP8A1 BAALC C10orf67 CAND1 CAPZB CCDC170 CCDC60 CD226 CENPF CHIC2 CITED4 CLDN10 CLIC4 CLYBL CMC1 CNTN1 CNTN6 COL9A2 COX6C CRPPA CXCL13 DDX6 DHX40 DPYD DSPP EFCAB6 EPHA5 EVC FAM110B FANCL FERMT1 FGF18 FOXD4L1 FYN GDA GRIP1 GRXCR1 GSX2 HMGA2 IRAK3 IYD KCNIP1 KCNQ4 KHDRBS2 LNX1 LRP11 MAP3K5 MB MDM2 MPRIP MRAS MRPL1 MTHFD1L NPM1 NUDT3 NXPH2 OTP OTUD1 PDGFRA PGBD2 PGM5 PLA2G2A PPP1R14C PPP2R2C PRKN RAB11FIP2 RAET1G RANBP17 RGS22 RIC3 RLF ROCK1 RTKN2 SCML4 SCN8A SLC25A13 SLC6A2 SLIT3 SMIM23 SNX29 SORCS1 SORCS3 SOWAHA SPTLC2 STK32B SYNE1 TM4SF4 TMEM270 TOX2 TSC22D1 TTC39C URB1 VAT1L WWP1 XDH ZCWPW2 ZMPSTE24 ZNF684 ZNF746 ZNF772 ZNHIT6 ZPBP
